Paper: PMC8020666 (part 6 of 8)
Gene lists read by software from the paper's tables and supplementary files (Rummagene). Names were converted to human gene symbols, whatever the organism studied; row order is not kept.

Column: pnas.2015855118.sd09.xlsx-LPS_4_human_DRSG_higherRes-Hg_gene_id
Genes (497): CKAP4, GPC3, CFAP46, PODN, NR5A2, PPP4R2, VAMP1, INSR, SH3GLB1, SLC30A1, MYBPC3, L3MBTL3, CLEC12B, CFAP92, AVPI1, CLIC3, TSEN54, SLC19A1, CRIP2, ADGRG1, FAM177A1, MGST2, DACT1, IFFO1, TCF7L2, RNF166, ARK2C, PGM5, CDKN2C, PALD1, CLEC10A, N4BP3, COBL, TBC1D10C, DPEP2, LPAR2, SPAG6, FAM184A, ANKRD39, LPL, IL15, RBPMS2, RPH3A, CBX8, PIGS, LSR, GRK2, RBMS1, HAMP, C1QTNF1, ATF3, AKR1C3, KLHL14, RASSF6, PRPS2, INSIG1, P2RX7, C14orf132, PHACTR1, PIGX, TUBB6, TBC1D10A, SPAG8, MAGI3, ALDH1A1, WT1, LMO2, SOCS2, PLEKHH3, CEP135, FAM114A1, CD79B, WDR81, CTNNBIP1, WNK1, ENHO, VSIG1, F10, TP53INP2, PAK6, ANKRD42, GRAMD1C, ATF5, GZMB, PER1, AKAP5, STAC, CCR5, SP110, CNNM2, INSC, CNPY4, FAM124A, SLC71A1, ZFP64, ITGA6, NUAK2, SCPEP1, ZNF30, RUSC2, PRR12, SRF, ITGB4, CCDC200, GASK1B, LTBP2, CARS2, HPCAL4, PUS3, FGL2, SDSL, TCFL5, AKT1S1, P3H2, BRCA2, TMEM200A, SEMA3C, NPRL2, SNX16, PGAP1, ZNF296, PSMD5, SUOX, SAMTOR, PRDX4, ALKBH4, SNPH, TFCP2L1, NLN, CALHM2, PLEKHM3, CCM2L, ORAI3, AMIGO1, SWT1, MARVELD1, INKA2, ELF4, AQP3, VIPR2, ERBB2, TOM1, QPCTL, PTMS, RASGRP3, ENDOD1, AMPD2, FADS2, DMKN, FEZ1, GK, TTC38, CAT, CRYBA1, TRAF4, RAP1GAP2, TMEM126B, LSS, CDC42EP5, TSPAN5, TSHZ1, FBLN2, GPR153, CLEC4F, FNDC3B, MXD4, CD302, TSSK3, CXXC5, FAM174A, DLG5, TRADD, PIM1, WNT5A, SEMA4C, RAB3C, TXNL4B, OSR2, ADPRS, ANTXR2, DAAM2, TTC39A, GCHFR, RAB5A, LAMB2, HYAL2, CLEC12A, CSRNP3, TEX14, SLC39A5, ROGDI, GSTA4, SLC10A1, SCIMP, BACE1, PSD3, SMG7, NUDCD1, PLEC, NDST2, EPHA4, THAP2, CSRP2, ZBTB10, FAM78A, NUAK1, PRDM5, TMEM268, RNASE4, DHCR7, ULK2, CFAP54, CAMKK1, ZNF792, SULF2, RNF152, AOC1, NUDT16, SHROOM1, ORAI2, RASSF7, TSPAN4, KDSR, PREX2, MAPRE3, MYC, FBXL8, P2RX4, SLC16A1, ATP6V1A, MN1, SIT1, APBB1, PARD6A, OLFM1, RANBP3L, ZNF441, EPHA1, CHSY1, MAPK3, HSPA13, SPECC1, TRIM46, FADS1, BHLHE40, IGSF9B, CHAC1, NUB1, CCDC86, TMEM62, HEG1, SLC12A8, TRPM6, ELOVL7, ENPP5, MEX3A, P3H4, LAMA3, SLC16A12, SEMA6A, ITPKB, PDLIM2, C5orf58, ALDH2, FRMD7, LIN54, CNDP2, DRAM1, LRRC20, GLIS3, BRPF3, SLC1A7, RGL1, LTA, RGS14, TNS3, HLA-DMB, PDE6C, KLF6, RWDD2A, CRIM1, MPZL1, VPS8, CD1D, BPGM, ACER1, FNIP2, PIGA, CDK5, LRRC45, EHMT2, ZNF385A, PROC, DAPK2, MIA3, UBALD2, TRIM7, RAP2C, SEMA3A, GJB6, SMCO4, CD27, DOK1, SLC6A13, ASGR1, TRIM8, C1orf122, TTYH3, DLEC1, RB1, TOX2, PCID2, OLFM2, TMEM45B, IFNG, CD3G, UBXN10, DGKK, ACTN1, GPD2, STK26, BMPR2, TBC1D8, LRP3, SGPP2, IFI44, FHOD1, SIGLEC15, JAK2, TAF4B, UBASH3B, VSIR, COL13A1, UCN, CLCN1, TIPE3, TRIM65, ARL3, EXOSC4, TIGD3, TRIM35, SORBS3, MCTP1, MKNK2, PALM2AKAP2, SLC52A1, EXOSC9, CD86, DSC1, CHIT1, GPR180, CFB, OASL, MAGEF1, PGPEP1, HOMER3, CLDN9, GALNT14, SPINK1, ZNRF1, CA4, SETD7, DOK4, HLF, PYGL, CCRL2, MOB3A, NEMP1, ITGAL, PLCB4, TMEM204, IRF8, DGKZ, STX12, DBP, TTLL4, CYP2S1, NLRC3, FBN2, PLEKHG7, EPHB3, PRSS22, HAS1, ZNF641, S1PR1, IRF4, WNT7A, CPXM1, CRYL1, CARD9, GPR155, C3, QSOX1, PPP1R12B, EEIG1, LUZP1, PDYN, B4GALT4, ABI3, F2RL1, CASP5, SIRPD, WDR31, RPS6KA4, SOS1, KYAT1, CAVIN3, ATP6V0E2, SLC16A5, EIF4EBP1, RTN4R, CCDC112, EPHB1, TMT1A, IL13, AUTS2, ZNF540, TLE1, SLC4A10, PLA2G4A, PDE1B, DNAH8, SIN3B, CARD8, SLC22A1, GALK1, WARS1, EDARADD, PALLD, ST14, HOXA5, SLC27A1, NOXA1, MYD88, CRTAP, DNAJB5, PDE6G, CHRNA6, PRR11, SPR, DNER, CACNA2D3, CASP7, CD80, FSBP, NSUN7, TNFAIP8, TBC1D30, TMEM63C, SCARB1, AHR, CH25H, SFT2D2, PLB1, EIF1B, RARRES1, RANBP2, CD300LF, SPON2, PNPLA1, PDE1C, SCUBE1, ADPRH, RASSF1, P2RX1, ZCCHC18, PDE4DIP, KIAA0040, GRAMD4, CACNB4, OPRL1, LCK, CDC7, NMUR1, AP4M1, IL22, PLEKHG3, ABTB2, OXSR1, NSG1, EMILIN2, PLXND1, SMAD7, TMEM54, SLC2A9, LGR6, MAML2, SNAI3, RHOU, AIFM3, CCNA1, QTGAL, NDUFA9, GAA, SIRPG, AIDA, ADAMTS5

Column: pnas.2015855118.sd09.xlsx-LPS_24_human_DRSG_higherRes-Ensemble_gene_id
Genes (225): PAK1, PHC2, RHCG, GZMB, MNDA, GRIN1, ARHGAP24, CHRND, DAAM2, P2RX5, MSRB2, P2RX7, PTPRD, CLEC4F, VSIG4, FAM174A, VMO1, BRPF3, SMCO4, RCN3, ADCY3, CHRNA6, KL, NT5C3A, ABCC3, CTDSPL, TIGD3, CHI3L1, L1CAM, SSH2, NECTIN1, CMTM2, SLC9A4, BMP6, C1QTNF1, DSC1, IRGC, PABPN1L, LST1, LRP3, C19orf84, PLXNB1, GSN, KY, GNG2, AMACR, KCNK5, LY6E, SQOR, PLXDC1, WARS1, GCKR, USP43, BCAT1, SPATS2L, ITGB4, PIM1, NPL, SPRY2, FAM124A, DAB2IP, ST14, FSD1, MAML2, NLRC4, DUOXA2, DRAM1, CCRL2, TRPM6, SSTR2, GLUL, PYGL, SPOCD1, ADAMTS14, SLC39A11, LOXL3, NR1H3, PODN, SLC8A3, ARFIP1, PLEKHM3, TNFSF13B, CREG1, IGFBP7, SLC12A1, CD59, TGM1, DUOX2, TBC1D16, PPFIA4, SPINK1, EXOC3L4, TCFL5, SMIM10, TNFRSF10C, WNT5A, ST3GAL6, RIBC1, LAP3, SHOX2, IFNG, PTPRF, ITGB3, C2, PLSCR2, PLIN5, PTMS, GHRL, FNDC3B, EPHB1, PGAP1, CEP135, SLC24A3, CCN3, PC, LYAR, DUSP1, FURIN, PRSS23, CARMIL3, ABHD5, IL22, PPP1R12B, CASP7, FBXO2, RAB3C, ATG2A, IFT57, SYNGR3, ELOVL7, NKIRAS1, RASAL1, ZBTB32, VPS8, FLRT2, TGFBI, TRIM69, DLG5, PDE1C, HOMER3, SEMA4A, CR1, DPEP2, SLC16A5, NFIX, VWF, AP1S3, KCNS1, CST6, OTOF, AIM2, TCF7L2, LUZP1, SEPTIN4, SLC4A9, IMPA2, HLF, FLT3, RARRES1, PPP4R4, CLDN9, TICAM1, SYNJ2, STAB1, COMMD10, GSDMC, ADGRE3, P2RX4, VSIR, LAMA3, CFB, NRG1, MS4A3, CARD6, LTA4H, CKAP2L, SAMD9L, ABTB2, ASGR1, CSF1R, PAPLN, HLA-DRA, MED12L, JAK2, CCR3, VCAN, SEMA6A, TRPA1, CXCR1, MCTP1, INKA2, RMDN2, CDC42EP5, FSD1L, AIF1, P2RX1, CXCR2, NIPAL4, CATSPER1, COL23A1, SLC23A2, STK38L, SLC41A2, OPRL1, OAS3, ICAM5, IL15, SOX5, C9orf72, PTGFRN, RBP7, FGFBP2, RHOC, MYBPH, RAPGEF3, PLB1, ILDR1, MLC1, TEK, PTK2, TMEM268, PLIN4, SYT2, THBS1, CD302

Column: pnas.2015855118.sd09.xlsx-LPS_24_human_DRSG_higherRes-Hg_gene_id
Genes (224): PLB1, ST14, SMCO4, PPP1R12B, CSF1R, FLRT2, PAPLN, ARHGAP24, GLUL, PPP4R4, SHOX2, TEK, MSRB2, SMIM10, STK38L, NPL, OTOF, TRPA1, RASAL1, DRAM1, NIPAL4, ELOVL7, GHRL, PLXDC1, CXCR1, SPINK1, PLEKHM3, GZMB, CCR3, SLC4A9, CKAP2L, CDC42EP5, TRIM69, CD302, SEMA6A, SLC23A2, IGFBP7, RARRES1, ADCY3, LUZP1, PPFIA4, ASGR1, PYGL, AP1S3, CHRND, TNFSF13B, GCKR, TCFL5, LYAR, TMEM268, C2, NECTIN1, IFNG, KL, SLC16A5, IMPA2, THBS1, CASP7, LY6E, SPOCD1, PAK1, ARFIP1, SLC24A3, KCNK5, NRG1, SSTR2, TGFBI, CHRNA6, MAML2, P2RX5, ABCC3, SLC41A2, PLIN5, RAB3C, HLF, SYNJ2, CTDSPL, RHOC, HOMER3, FAM124A, SLC39A11, SLC9A4, CLDN9, SPRY2, OPRL1, PTGFRN, RHCG, COL23A1, SEMA4A, FURIN, NKIRAS1, DAB2IP, SAMD9L, CEP135, CMTM2, HLA-DRA, FAM174A, MCTP1, RIBC1, CST6, IL22, SPATS2L, LAP3, FNDC3B, ABTB2, INKA2, GSN, CXCR2, KY, C19orf84, ADGRE3, SYNGR3, ILDR1, MED12L, ITGB4, USP43, PC, IL15, CCRL2, DUSP1, RBP7, KCNS1, NFIX, CR1, WARS1, SYT2, PIM1, GNG2, DSC1, CARD6, PTMS, MNDA, MLC1, EPHB1, FLT3, PHC2, RMDN2, AIF1, C9orf72, PLSCR2, LRP3, FSD1, COMMD10, DUOXA2, ITGB3, TNFRSF10C, MYBPH, VWF, BCAT1, CLEC4F, RCN3, FSD1L, CHI3L1, LTA4H, CARMIL3, P2RX4, CD59, TRPM6, NLRC4, VMO1, PLXNB1, DPEP2, VSIR, L1CAM, CFB, BRPF3, TCF7L2, PDE1C, PTK2, RAPGEF3, SLC8A3, ST3GAL6, AMACR, NR1H3, CATSPER1, SOX5, IRGC, PTPRD, P2RX7, WNT5A, ABHD5, AIM2, STAB1, PALM2AKAP2, PRSS23, PTPRF, PLIN4, TICAM1, VCAN, GRIN1, TBC1D16, SQOR, ICAM5, LOXL3, VSIG4, SSH2, CREG1, DLG5, SLC12A1, FGFBP2, TGM1, PODN, TIGD3, EXOC3L4, PABPN1L, ADAMTS14, C1QTNF1, FBXO2, IFT57, LAMA3, P2RX1, PGAP1, JAK2, MS4A3, NT5C3A, DAAM2, GSDMC, ATG2A, LST1, VPS8, ZBTB32, BMP6, DUOX2, OAS3

Column: pnas.2015855118.sd09.xlsx-GARD_4_human_DRSG_higherRes-Ensemble_gene_id
Genes (68): PIM1, SLC31A2, C9orf43, TP53INP2, RTN4R, TTC38, DACT1, USP6NL, MYC, HEG1, SCUBE2, PALLD, IFNG, IRF4, CD80, TSPAN5, PGAP1, TOM1, FBXL8, FILIP1L, NUDT16, PTMS, LMNB1, STOML1, ATP6V1C1, BTLA, BTBD19, TMEM200A, TRADD, CLDN9, SCAMP5, AKT1S1, FADS1, CCNA2, B3GNT7, FAM114A1, CCRL2, TTC39A, DRAM1, AUTS2, RGL1, BATF, BPGM, NUB1, ADPRS, SLC1A7, ARHGEF11, MARCHF3, AIDA, RASGRP3, ST3GAL5, MCTP1, EDARADD, SLC12A8, CMTM4, RABGAP1L, ARK2C, ABTB2, PLEKHF2, CFB, ART3, SIGLEC15, CNDP2, SLC16A12, KIAA0040, SSTR2, BHLHE40, CCNA1

Column: pnas.2015855118.sd09.xlsx-GARD_4_human_DRSG_higherRes-Hg_gene_id
Genes (68): SCAMP5, CCNA1, DACT1, ART3, CNDP2, PIM1, NUB1, SSTR2, BATF, RTN4R, BPGM, NUDT16, ARHGEF11, RABGAP1L, TSPAN5, HEG1, CCRL2, BTBD19, AIDA, CMTM4, CLDN9, FADS1, BTLA, TTC38, MYC, USP6NL, IRF4, SLC16A12, EDARADD, CCNA2, AKT1S1, ADPRS, TTC39A, SCUBE2, MCTP1, BHLHE40, SLC1A7, ARK2C, FAM114A1, LMNB1, PLEKHF2, TMEM200A, IFNG, FBXL8, KIAA0040, FILIP1L, TRADD, AUTS2, ST3GAL5, PGAP1, PTMS, B3GNT7, CD80, SLC31A2, SLC12A8, CFB, PALLD, ATP6V1C1, PALM2AKAP2, RGL1, STOML1, C9orf43, DRAM1, RASGRP3, TOM1, TP53INP2, SIGLEC15, ABTB2

Column: pnas.2015855118.sd09.xlsx-GARD_24_human_DRSG_higherRes-Ensemble_gene_id
Genes (216): MEFV, IMPA2, GALM, RASGRP3, PLD4, MANSC1, TIGD3, IQGAP3, AKT1S1, MCTP1, FCER2, MED12L, TRPM6, SHOX2, DZIP1L, IRAG1, DOK4, HNRNPLL, PPP1R12B, CCDC9, DRAM1, MAML3, DCTPP1, CD300LB, NHS, CFB, SLC38A11, PTMS, ILDR1, STYK1, SLC52A1, KIAA0319L, THBS1, SPINT1, VWF, INSC, A2M, FGD2, CSGALNACT1, DUOXA2, LCN12, GRAMD1B, CARS2, NXT2, MUC1, FADS3, PGAP1, RASAL1, TMEM91, C12orf57, LTA4H, RAPGEF3, RHOBTB1, KCNQ1, BEAN1, MMP9, ATG2A, SLC5A9, EPDR1, STOML1, APBB2, HESX1, SIGLEC10, PLSCR4, CCNA1, PHC2, CDA, MAP7, GRIN2D, DPEP2, NRG1, PRTG, CCDC50, RBP7, CACNA2D4, OPLAH, CATSPER1, ABHD2, FSD1L, MSRB2, SLC26A4, PLB1, SSBP2, SEPTIN4, PID1, IDO2, CAT, AMPD2, SLC16A5, LGR6, MME, BRCA2, SLC27A3, MTHFS, LRP1, OPRL1, SLC41A2, CD302, CCN3, ADIRF, LY6E, SLC4A9, ENKD1, PKP4, PRLR, FAR2, PCBP3, FABP4, CHEK1, ABTB2, PKD2L1, CLDN9, GPX3, TRAF4, CST6, RNF166, APLP2, INKA2, GFRA2, CFAP54, ST3GAL5, UBXN11, RCN3, FBXL13, TEK, DGAT2, COLEC12, FRMD3, LAMA3, SPOCD1, CDC6, SLC11A1, P2RX5, PIM1, NRCAM, MYT1, ZWINT, CR1, AMACR, CCDC30, CMC2, OTOF, GRAMD1C, CYSTM1, LMTK1, HDAC9, SMIM10, DSC1, STK33, PALLD, SYN3, GMPR, MACROD2, THBD, MARVELD1, LPL, CNTNAP1, P2RX1, PC, DNMT3L, COL23A1, CLEC5A, DAAM2, SLC31A2, ADCY3, FOS, ARHGEF11, ASGR1, ALDH1L2, USP6NL, RUFY4, WLS, TCFL5, CD9, SOX5, GRIN3A, HTRA1, ADAMTS14, CD93, HAL, IGSF9B, SLC24A4, IFNG, TGM5, SSTR2, ABCC3, CMTM2, AP1S3, SLC12A1, SMCO4, ARHGAP24, TMEM220, CD1B, PLXDC1, TMEM150B, VPS8, PYGL, PLIN5, GPR137B, ITGB4, LMO2, QTGAL, PLIN4, NOS1AP, FPR1, BEGAIN, VCAN, CD80, CHRNA6, KIAA1549L, NR1H3, SLC19A1, PCTP, GPR155, ACOT6, IL18

Column: pnas.2015855118.sd09.xlsx-GARD_24_human_DRSG_higherRes-Hg_gene_id
Genes (215): TRAF4, PALLD, LRP1, VWF, MED12L, CD302, PLIN4, ST3GAL5, NRG1, CD9, FAR2, SLC31A2, GMPR, SSBP2, MUC1, CYSTM1, GRAMD1B, IGSF9B, AMPD2, SLC52A1, FADS3, SLC16A5, OPRL1, INKA2, ABCC3, IMPA2, ATG2A, MAML3, PLD4, PLB1, MAP7, THBS1, SLC26A4, DGAT2, CLDN9, WLS, BEAN1, RASGRP3, MTHFS, PRTG, COLEC12, CDC6, HNRNPLL, P2RX5, UBXN11, P2RX1, CMTM2, EPDR1, IFNG, AP1S3, CAT, ILDR1, TMEM220, STYK1, STK33, IRAG1, CHRNA6, CDA, OPLAH, CNTNAP1, TEK, BRCA2, DCTPP1, SLC4A9, CSGALNACT1, APBB2, MACROD2, HDAC9, CCNA1, CMC2, DUOXA2, FGD2, NXT2, DOK4, DPEP2, TMEM91, ACOT6, CFB, GRIN3A, KCNQ1, CD93, SLC41A2, LPL, RHEX, ADIRF, KIAA0319L, VCAN, ADAMTS14, GPR155, FOS, LMO2, GPX3, NRCAM, PTMS, SLC19A1, MEFV, SOX5, ARHGAP24, TIGD3, GRAMD1C, TMEM150B, SLC24A4, CD300LB, USP6NL, OTOF, A2M, GPR137B, FSD1L, PGAP1, CARS2, THBD, PC, COL23A1, PPP1R12B, SSTR2, SYN3, DAAM2, SPOCD1, MMP9, LMTK1, PID1, ABHD2, ALDH1L2, SLC27A3, FBXL13, RBP7, GRIN2D, CHEK1, SIGLEC10, GALM, NOS1AP, PLIN5, SLC12A1, APLP2, MME, SLC11A1, SPINT1, LTA4H, CCDC9, RASAL1, TGM5, LCN12, DRAM1, CLEC5A, SLC38A11, PYGL, MCTP1, CFAP54, INSC, PHC2, VPS8, ARHGEF11, IL18, MSRB2, NR1H3, IDO2, PRLR, HESX1, ASGR1, ADCY3, SMCO4, ABTB2, ZWINT, CACNA2D4, LGR6, RCN3, SHOX2, RAPGEF3, IQGAP3, MANSC1, PCBP3, RUFY4, ITGB4, MYT1, FPR1, DSC1, FABP4, BEGAIN, AMACR, LAMA3, TCFL5, CD1B, HTRA1, HAL, C12orf57, NHS, CCDC30, GFRA2, AKT1S1, QTGAL, SLC5A9, PCTP, PKD2L1, FCER2, CR1, CATSPER1, KIAA1549L, ENKD1, RHOBTB1, PKP4, SMIM10, CST6, DZIP1L, LY6E, DNMT3L, TRPM6, FRMD3, PLXDC1, RNF166, CD80, PIM1, STOML1, PLSCR4, MARVELD1, CCDC50

Column: pnas.2015855118.sd09.xlsx-LPS_4_human_DRSG_lowerRes-Ensemble_gene_id
Genes (42): SLC11A2, CAMKK2, IQSEC1, TECPR2, PSD, MYBPHL, PTPRO, ATF7IP2, CHI3L1, CPEB2, PPP3R1, CALHM6, DUSP10, GPR35, GAB2, CSTA, FSD1L, SLC18A1, IL4R, FERMT3, STARD10, GPX3, TAOK3, LGALS12, TMTC2, ANKRD13A, GCNT2, FAM151A, PLXNC1, ACAA1, ACRBP, TMED7-TICAM2, FES, VPS54, TMEM205, RABGAP1L, AZIN2, RTN4, SPATA32, HK2, ITSN1, GLUL

Column: pnas.2015855118.sd09.xlsx-LPS_4_human_DRSG_lowerRes-Hg_gene_id
Genes (42): TAOK3, TMEM205, FERMT3, CPEB2, PSD, FAM151A, CHI3L1, LGALS12, SLC11A2, MYBPHL, RTN4, SLC18A1, GCNT2, ACRBP, CAMKK2, STARD10, RABGAP1L, DUSP10, IQSEC1, CALHM6, GLUL, TECPR2, CSTA, PLXNC1, VPS54, ACAA1, TMED7-TICAM2, PPP3R1, TMTC2, ANKRD13A, PTPRO, GAB2, FES, GPX3, HK2, FSD1L, ATF7IP2, SPATA32, GPR35, IL4R, H3C8, ITSN1

Column: pnas.2015855118.sd09.xlsx-LPS_24_human_DRSG_lowerRes-Ensemble_gene_id
Genes (49): CAMKK2, PPP3R1, STK26, RBM19, MARCO, MTHFS, HSD3B7, BPI, SLC11A2, TMEM52B, OLR1, MICAL2, RORC, RAMP1, ITPRID2, B3GLCT, ITGA7, FES, OR9A4, SEMA4C, PTX3, IL1R1, DMXL2, AGPAT2, VILL, JAZF1, SELL, RABGAP1L, ALPL, PTPN2, LCN2, SMPD3, CLEC5A, OPN3, ANKRD13A, CPNE2, ADAM19, DDR2, SLC26A11, SLC1A5, FAM8A1, VNN1, TNFRSF8, LRMDA, IL1R2, RASSF6, BEST1, SLC16A10, AZIN2

Column: pnas.2015855118.sd09.xlsx-LPS_24_human_DRSG_lowerRes-Hg_gene_id
Genes (48): RASSF6, PTX3, OPN3, RAMP1, JAZF1, LCN2, SEMA4C, FAM8A1, RABGAP1L, BPI, CPNE2, IL1R1, VNN1, MICAL2, ANKRD13A, RBM19, TNFRSF8, SMPD3, IL1R2, MARCO, SELL, OR9A4, ITGA7, SLC11A2, TMEM52B, RORC, PTPN2, DDR2, ADAM19, SLC1A5, PPP3R1, OLR1, CLEC5A, B3GLCT, MTHFS, FES, ALPL, HSD3B7, STK26, BEST1, SLC16A10, VILL, SLC26A11, AGPAT2, LRMDA, CAMKK2, ITPRID2, DMXL2

Column: pnas.2015855118.sd09.xlsx-GARD_24_human_DRSG_lowerRes-Ensemble_gene_id
Genes (8): CAMKK2, HORMAD1, AZIN2, CUEDC1, ST3GAL4, CD300E, CADM1, SLC16A10

Column: pnas.2015855118.sd09.xlsx-GARD_24_human_DRSG_lowerRes-Hg_gene_id
Genes (7): ST3GAL4, SLC16A10, CUEDC1, CAMKK2, CADM1, HORMAD1, CD300E

Column: pnas.2015855118.sd09.xlsx-LPS_4_chimp_DRSG_higherRes-Ensemble_gene_id
Genes (302): DOT1L, PUS10, PHLPP1, LAMA2, FERMT2, DCTPP1, PMF1-BGLAP, LMBR1L, MGAM2, NBR1, MEIS3, CATIP, CHDH, ZNF771, GABRR1, SLC37A1, KIAA1614, BFSP2, EPB41L5, MDFIC, TAAR1, ABCA13, GCNT7, RGS10, CD300E, PDLIM7, DRAP1, PKDCC, DDAH2, SLA2, SCN5A, SLC1A2, STAB1, PDGFB, CIMAP1B, POLR3C, SULT1B1, COL8A2, RCL1, PSMB7, RBBP8, ADGRA3, MAPK13, ARHGEF4, MBD4, PTPMT1, TSPAN15, AGR2, KISS1R, CELF1, PODXL, CENPU, INTS15, RILPL2, TTC23, EAF2, SLC6A12, TMEM154, SPATA13, SH3BP4, CYTH4, S100A5, SLFN11, FRMD6, ZNF106, QKI, MMP14, TMEM175, PLD1, TNK2, MPP1, DLGAP1, KIF26B, ELL2, TOGARAM2, MEI1, CADM4, CYB5R3, MATCAP2, CINP, CBX1, RAPH1, PDP2, TANC1, GALNT5, MASTL, PSMA1, PRLR, CCSAP, SPMIP3, GPR34, TPST2, THBS1, HDAC9, ATP6V0A1, OR7C1, CLSPN, ACY3, C19orf84, ARHGEF19, MLLT1, PHOSPHO1, SNN, TMEM26, DZIP1L, SLC7A5, ABCA7, DAGLA, KIF19, GAK, TMC5, IRGQ, EIF5A2, TGM5, CD7, C5AR2, TAF1C, PYGM, SLC12A7, GATM, GCKR, GFOD2, PPM1E, RTF2, SLC12A3, MGAT3, ELF5, ARG2, BCLAF3, NAV1, PRDM8, AURKC, AVIL, FAM194C, RCN2, SLC16A10, SH2D3C, PKD2L1, FSD1L, PAQR4, JPH2, RILP, NSUN6, SLC8A1, GPRC5C, VSIG10, BAG1, C8orf88, FAM110A, TMCO6, GNPDA1, MYO1B, DNAAF3, NNMT, TMEM231, RSPH9, VCL, RHOJ, ADAT1, PRPF40B, CYCS, NDUFAF6, FIGN, IVNS1ABP, SCUBE2, FRMD4B, SEMA3F, SH3BP5, SH2D2A, ATP23, TMEM139, SLC66A2, COLEC12, GDF7, DGKQ, TPO, SLC25A44, UPP1, CDK5R1, ARHGEF11, PHLDB1, MAN2A2, ANKRD9, SET, SHOC1, TERF2IP, KIAA1958, NOXRED1, OLR1, CPAMD8, BTN2A2, TREH, HAUS4, KLHL22, PSMC3IP, CABP4, CACNB2, LRTM2, GATAD2A, STX11, DLL1, PTGES, PARVG, HOXA3, CD59, SLC30A4, FNTB, DNAAF8, GUCY1B1, ZDHHC2, SH2D6, NRROS, CREM, JDP2, ZSWIM4, CXADR, LAT2, CLIC2, EDEM1, PHF1, DCBLD2, GOLGA7, MAML3, PM20D2, TSPAN13, PNKD, EPHB4, GRK4, H4C8, PLEKHG2, APOO, CMTM2, SLC8B1, NPHS1, CA13, CD163, RAB15, CYGB, GNAL, GNAT2, PRIMPOL, TFPI2, ST6GALNAC5, GDE1, RGS3, RAPGEF4, EPB42, NSMAF, PRRG4, HRH2, CFAP251, EHF, CILP2, CHST7, DSE, CCDC170, AP1AR, GBA3, GPAT4, MVD, RNPEP, CD160, GPR82, LRRN1, EDIL3, VIM, TYMP, DBN1, GALM, SEC14L2, LY75, EFCAB12, LONRF3, CEACAM3, DHRS2, DUOXA2, IGF1R, ARG1, TGM3, TLR5, TXNL1, ARSG, SPRY1, SLC20A1, CADM2, RTN4RL1, CBR1, TAMALIN, STEAP1, FHIP1B, ZNF846, ABI1, SLC15A2, COL1A1, MARCHF8, SLC30A2, DMXL2, MBOAT1, NR2C2AP, NXN, PTGS1, NSFL1C

Column: pnas.2015855118.sd09.xlsx-LPS_4_chimp_DRSG_higherRes-Hg_gene_id
Genes (303): PUS10, SH3BP5, ATP23, GPR34, APOO, S100A5, PKDCC, SH2D3C, HRH2, SLC8B1, RTN4RL1, CD7, ACY3, PARVG, RILPL2, RAPH1, ABI1, ANKRD9, PM20D2, RILP, SH3BP4, RNPEP, PDLIM7, CA13, INTS15, FERMT2, TMEM175, TERF2IP, NSFL1C, DLL1, TMEM26, GDE1, GCKR, TNK2, SLC30A2, MGAT3, POLR3C, LRTM2, NAV1, GNAT2, OR7C1, DMXL2, TXNL1, SEC14L2, ARHGEF4, ZNF846, MVD, GALNT5, TSPAN15, EPB41L5, SPRY1, H4C8, RCL1, DSE, CINP, THBS1, TOGARAM2, MMP14, VIM, PTPMT1, DLGAP1, TMCO6, KIAA1958, TFPI2, LY75, NXN, COLEC12, CLIC2, GDF7, NNMT, CELF1, EPHB4, NRROS, GPRC5C, UPP1, SET, DHRS2, GABRR1, ZNF771, MEI1, CADM2, LRRN1, HOXA3, SEMA3F, SH2D2A, ST6GALNAC5, SPATA13, LMBR1L, PRRG4, PHLPP1, GNPDA1, IVNS1ABP, LONRF3, RBBP8, ZDHHC2, BFSP2, PHOSPHO1, ADGRA3, EDIL3, GUCY1B1, GATM, NSMAF, DBN1, PRIMPOL, TSPAN13, PRDM8, CEACAM3, NOXRED1, CENPU, FNTB, ABCA7, DOT1L, KIAA1614, SPMIP3, COL8A2, LAT2, PSMC3IP, JPH2, GNAL, RCN2, HDAC9, TMEM139, TAF1C, CREM, TREH, ABCA13, VCL, GOLGA7, SLC12A7, PLD1, RHEX, C5AR2, PRLR, FAM110A, CILP2, RGS10, FSD1L, PTGES, MAPK13, CACNB2, CYCS, DDAH2, SLC6A12, MASTL, PDGFB, ELL2, DNAAF8, PRPF40B, GAK, TPO, TANC1, GATAD2A, BCLAF3, TPST2, PSMB7, KIF19, CD163, GBA3, PKD2L1, IGF1R, SIGLEC5, CDK5R1, RGS3, RSPH9, TYMP, PHLDB1, CD300E, TAAR1, ARG2, BTN2A2, CHST7, PDP2, GFOD2, NR2C2AP, ARHGEF11, TGM5, NBR1, PAQR4, FAM194C, SLC30A4, SLC25A44, KLHL22, DCTPP1, CCSAP, DUOXA2, MBD4, OLR1, EPB42, CMTM2, AGR2, SLA2, MBOAT1, MYO1B, ZNF106, ATP6V0A1, NPHS1, CHDH, ARSG, NSUN6, GALM, CFAP251, CBX1, STAB1, SLC12A3, VSIG10, EHF, GRK4, FHIP1B, DGKQ, SLC66A2, GPR82, PLEKHG2, GCNT7, KIF26B, DZIP1L, TTC23, SLC15A2, PSMA1, DRAP1, PODXL, ARHGEF19, PTGS1, AP1AR, FRMD6, ELF5, TLR5, C19orf84, FRMD4B, PMF1-BGLAP, CADM4, STEAP1, SLC1A2, CIMAP1B, EFCAB12, MLLT1, SLC7A5, SLC16A10, LAMA2, C8orf88, STX11, SLC20A1, RHOJ, NDUFAF6, PHF1, TMC5, RAPGEF4, CYTH4, ZSWIM4, SH2D6, CD160, EAF2, MDFIC, DAGLA, CD59, TMEM231, SCN5A, CLSPN, PYGM, CPAMD8, RTF2, COL1A1, MATCAP2, CYGB, MEIS3, RAB15, FIGN, ARG1, TAMALIN, AVIL, PSMA2, CYB5R3, SHOC1, SCUBE2, DNAAF3, SNN, CBR1, JDP2, CCDC170, MPP1, TGM3, AURKC, EIF5A2, SULT1B1, MAML3, CABP4, DCBLD2, CXADR, HAUS4, SLFN11, CATIP, TMEM154, SLC37A1, QKI, SLC8A1, IRGQ, PNKD, ADAT1, KISS1R, PPM1E, MAN2A2, BAG1, GPAT4, EDEM1

Column: pnas.2015855118.sd09.xlsx-LPS_24_chimp_DRSG_higherRes-Ensemble_gene_id
Genes (201): GCLC, RAB15, CHGB, LDLRAD3, NSUN7, LRRC20, MPPE1, MBOAT1, FAM110A, MAML3, RTKN2, GNAL, ENO2, VCL, COL13A1, OR7C1, TMEM231, APBB2, CD33, SLC9A1, CRISPLD2, CDK5R1, CORO2B, PRCD, EAF2, ATP2C2, TEX101, TMCC3, NEK6, RPH3AL, RFLNB, CARD8, KISS1R, ELAPOR1, CTSD, COL18A1, STXBP5, LIPN, P4HA3, TNFRSF12A, PRKAR2A, ANGPT4, AGR2, SH2D3C, SPATA13, DAB2, LFNG, NLN, PRDM8, SIGLEC9, CCDC170, RCL1, FAM53B, MYO9B, PRKDC, TOGARAM2, CLSPN, PPBP, ARHGEF19, ARHGEF17, PARD3B, FHIP1B, PKD2L1, CD22, PKMYT1, CYGB, DCTPP1, EPB41L3, LTF, HNRNPLL, SLC12A3, MAPK15, EPHB4, EPHB6, PLXNC1, SLC35A2, LPCAT1, CATIP, CARD19, RHOBTB3, FAM114A1, RASSF3, MAN2A2, SLC15A2, NHS, PDK3, PARVG, SRGAP3, TPRA1, MSANTD1, GALE, HAUS4, S100A11, CR2, PAQR5, PLCG2, GUCY2C, DNAAF3, UPP1, CENPU, CCNA1, DHRS2, CYB5R3, PIP4P2, CEACAM3, LMO2, MAP1LC3B2, PRLR, PLD2, PSMB7, HPCAL1, BAIAP3, CFAP96, PIGK, CD163, TIMD4, HRH2, ANXA5, LGALS1, CADM4, UBE2F, ZCCHC24, VPS18, CNGA4, LDHD, PTPMT1, PROCR, TSPAN13, B4GALNT3, PNKD, TMEM131L, TNNI3, NNMT, KIAA0930, BFSP2, ELF4, SERPINB10, GPAT4, NXN, UNC5B, TNK2, CILP2, THSD4, H4C8, TP53INP2, RGS10, FIGN, CLPB, SGMS2, DSE, CPM, ANKRD9, NAGS, KDM1B, CRACDL, PAQR4, AGPAT2, RHOJ, SLC11A1, SLC49A3, NDST1, SKAP2, GALM, SYT8, BCAS1, CD48, CST3, OR52M1, RHBDL3, GRK4, TMC5, SLC30A4, ZNF365, MEI1, LYNX1, ARG1, SCN9A, NSFL1C, PLBD1, SH3TC1, ARHGEF4, GBA3, DDAH2, KREMEN1, RAB5IF, STX1B, TCAIM, LGALS2, GAK, C11orf42, SLC36A4, UPK3A, ADAT1, SLC68A1, PLXDC2, GDE1, ST6GALNAC5, PPL, SCARB1, RAP1GAP, C8orf88

Column: pnas.2015855118.sd09.xlsx-LPS_24_chimp_DRSG_higherRes-Hg_gene_id
Genes (201): NSFL1C, CYGB, SPATA13, CARD19, GUCY2C, EPB41L3, CCDC170, BAIAP3, FHIP1B, ARHGEF17, OR52M1, FAM110A, NAGS, RCL1, C8orf88, PKMYT1, DNAAF3, LYNX1, PARVG, VCL, LDHD, MSANTD1, ARHGEF4, FAM53B, ANGPT4, KREMEN1, ADAT1, MAPK15, MYO9B, SLC68A1, APBB2, CPM, UNC5B, PIGK, CNGA4, CYB5R3, TNK2, SERPINB10, LRRC20, SYT8, SH2D3C, RASSF3, EAF2, CILP2, RHBDL3, LGALS2, DAB2, PRLR, S100A11, RGS10, MBOAT1, ARG1, ELAPOR1, PIP4P2, CLSPN, NXN, NNMT, TPRA1, PPL, SRGAP3, UPK3A, PKD2L1, GCLC, RHOJ, GRK4, SLC12A3, LMO2, PLBD1, RFLNB, SH3TC1, GNAL, SLC11A1, LGALS1, STXBP5, PARD3B, THSD4, BFSP2, SKAP2, H4C8, HRH2, RTKN2, TCAIM, CADM4, PRKDC, P4HA3, SLC36A4, SLC35A2, LPCAT1, EPHB6, NEK6, TP53INP2, GALE, GBA3, ELF4, TNFRSF12A, PTPMT1, DHRS2, CCNA1, TSPAN13, GPAT4, SLC15A2, PRCD, SLC30A4, NDST1, LTF, SGMS2, ENO2, TMC5, TIMD4, CD163, C11orf42, PRDM8, EPHB4, MPPE1, PDK3, CORO2B, RAB5IF, SCARB1, TOGARAM2, PRKAR2A, TNNI3, RHOBTB3, LDLRAD3, CD22, CD33, MAML3, KISS1R, LFNG, LIPN, CATIP, CHGB, PROCR, TMCC3, HAUS4, PLD2, DCTPP1, BCAS1, NSUN7, TMEM231, AKR1C8, AGPAT2, CLPB, PLXNC1, ANXA5, ST6GALNAC5, FIGN, CD48, CST3, CEACAM3, COL18A1, NLN, DSE, COL13A1, CRACDL, CTSD, GDE1, UPP1, SIGLEC9, DDAH2, CARD8, VPS18, HPCAL1, PNKD, SLC49A3, CFAP96, PSMB7, GAK, PLCG2, HNRNPLL, B4GALNT3, CDK5R1, ATP2C2, PLXDC2, RAB15, KDM1B, AGR2, CRISPLD2, GALM, NHS, ZCCHC24, SCN9A, STX1B, KIAA0930, TEX101, CR2, ZNF365, FAM114A1, RPH3AL, RAP1GAP, OR7C1, MAN2A2, PAQR4, CENPU, ANKRD9, SLC9A1, ARHGEF19, TMEM131L, UBE2F, PPBP, MEI1, PAQR5

Column: pnas.2015855118.sd09.xlsx-GARD_4_chimp_DRSG_higherRes-Ensemble_gene_id
Genes (62): TOGARAM2, MBOAT1, PLEKHA5, GAK, RHOJ, MTFR2, KIF23, GCNT7, BLOC1S3, TANC1, PDE1B, TEX14, SIGLEC14, UBFD1, TMEM139, EXOC3L1, THBS1, RHOV, DEGS1, SH2B3, C17orf67, ARHGEF19, OR7C1, ATP6V1C2, SLC6A12, ZNF821, KAZALD1, TYMP, SH3BP2, DCBLD2, PSMA1, DUOXA2, MIDEAS, RILP, NPHS1, CYP51A1, HOXB6, DRAP1, AGR2, SLC26A1, RCL1, C11orf68, GUCY1B1, GNPDA1, RAB10, DCK, GPR82, NEU4, PLEKHH1, FAM110A, CIMAP1B, CXCL8, GBA3, MASTL, EPB41L5, TMEM175, APBB2, CCSAP, SLC18A1, HOXB7, DGKQ, CBR1

Column: pnas.2015855118.sd09.xlsx-GARD_4_chimp_DRSG_higherRes-Hg_gene_id
Genes (64): DCBLD2, CCSAP, GCNT7, RILP, HOXB6, GPR82, DCK, MBOAT1, PLEKHH1, RCL1, C17orf67, CXCL8, CYP51A1, FAM110A, EXOC3L1, OR7C1, GNPDA1, CBR1, BLOC1S3, TYMP, DGKQ, TMEM139, DRAP1, AGR2, KAZALD1, RHOV, C11orf68, SLC18A1, UBFD1, RHOJ, ZNF821, TOGARAM2, MIDEAS, HOXB7, TANC1, SH3BP2, RAB10, ARHGEF19, ATP6V1C2, MASTL, PLEKHA5, GBA3, APBB2, KIF23, NEU4, NPHS1, THBS1, PDE1B, DUOXA2, SLC26A1, TEX14, MTFR2, TMEM175, SLC6A12, SIGLEC5, PSMA1, CIMAP1B, GUCY1B1, EPB41L5, SIGLEC14, SH2B3, GAK, DEGS1, SCO2

Column: pnas.2015855118.sd09.xlsx-GARD_24_chimp_DRSG_higherRes-Ensemble_gene_id
Genes (127): PLBD1, COL13A1, PRKAR2A, SLC16A10, AGR2, P4HA3, PTGS2, VCL, FIGN, GAK, EDIL3, P3H3, S100A6, RAB15, TPD52L1, RPH3AL, ARFGEF3, NAV1, MILR1, PPM1H, BMF, GAS2L3, THRB, PDZD8, SYT8, NSFL1C, INSIG1, RNF150, ADCY4, PLA2G7, GUCY2C, MYO7A, COL14A1, MRPL33, SOAT2, FADS2, KISS1R, PIGK, PAPSS2, TMEM45A, PROCR, TMEM175, ELF5, DES, EPHB4, GRK4, IDUA, CARD19, GOLGA7B, AVPI1, CD59, PRKDC, PSD4, SLC30A4, BEST4, LRRC20, C8orf88, OPN3, TTYH2, OR7C1, BCAP29, VASH1, DRC12, KCNC4, DHRS2, NRXN1, PIK3C2B, RABGAP1L, SPAG1, ASGR2, NAPSA, C1S, TOGARAM2, UPK3A, ARG2, DSE, GPNMB, ARG1, TDRD6, SLC24A3, SDS, ADISSP, TSPAN2, TMEM26, MMP19, AGPAT2, RHOJ, MBOAT1, DUSP4, BAIAP3, CYP4F22, CNGA4, NCAPG, TNFRSF14, LGALS1, PAQR4, TSPAN13, NSUN7, MSANTD1, CTSS, SLC68A1, DGKQ, ARHGEF19, RBP5, CYGB, CX3CR1, GALE, PLD2, ANKRD9, ARHGEF17, RCL1, IGFBP6, PPP1R14D, SLC15A2, S100A11, STX3, EPB41L5, TF, THEM5, LRRN1, PLTP, DOCK4, CDK5R1, GBA3, NSMAF, CLSTN3, USP48

Column: pnas.2015855118.sd09.xlsx-GARD_24_chimp_DRSG_higherRes-Hg_gene_id
Genes (129): PIK3C2B, P3H3, DOCK4, C1S, KISS1R, CTSS, TMEM175, ARG2, TNFRSF14, SYT8, COL13A1, SDS, PRKAR2A, MMP19, CYGB, GBA3, EPB41L5, EPHB4, ADISSP, AGR2, NSUN7, MSANTD1, DSE, PRKDC, AVPI1, GAK, TTYH2, THRB, INSIG1, GUCY2C, RBP5, BMF, MICAL2, LRRC20, PSD4, ARHGEF17, LGALS1, GPNMB, PIGK, STX3, IDUA, RHOJ, TF, S100A6, PPM1H, SLC24A3, ANKRD9, RCL1, USP48, TMEM26, SLC15A2, TSPAN2, KCNC4, GOLGA7B, NSFL1C, NAPSA, ASGR2, PLD2, TMEM45A, UPK3A, GALE, TDRD6, ELF5, MYO7A, RNF150, PROCR, NSMAF, RAB15, CARD19, GRK4, NRXN1, DUSP4, S100A11, CDK5R1, LRRN1, DHRS2, VCL, RPH3AL, NCAPG, OPN3, SLC30A4, RABGAP1L, ARG1, PLA2G7, PLBD1, AGPAT2, FADS2, PPP1R14D, TSPAN13, DGKQ, PLTP, IGFBP6, VASH1, GAS2L3, SLC68A1, PAQR4, FIGN, PAPSS2, SOAT2, SPAG1, PTGS2, P4HA3, THEM5, CX3CR1, ADCY4, NAV1, TPD52L1, BCAP29, DES, MILR1, PDZD8, ARFGEF3, MRPL33, EDIL3, MBOAT1, CYFIP1, C8orf88, OR7C1, BEST4, DRC12, BAIAP3, ARHGEF19, CD59, CNGA4, CLSTN3, TOGARAM2, COL14A1, CYP4F22, SLC16A10

Column: pnas.2015855118.sd09.xlsx-LPS_4_chimp_DRSG_lowerRes-Ensemble_gene_id
Genes (43): SERPINB8, LMTK1, PPP1R35, MISP3, KIF23, SUCNR1, RALGAPA2, MARVELD1, PTAR1, PTK2B, TPST1, ST6GALNAC2, MAP4K4, PLPP3, OLIG2, LONRF1, SEMA7A, GPR137B, LHFPL2, CD44, TRAF3IP2, IGSF3, ADM, FAM167B, PTGER2, C22orf23, ZNF267, IL18, ASAP2, EBI3, TP53I3, SLC11A1, NT5C2, NRG1, REC8, IRS2, ARFGAP3, LILRB4, ARRDC4, TP53BP2, LIMS1, CLEC2B, SIGLEC9

Column: pnas.2015855118.sd09.xlsx-LPS_4_chimp_DRSG_lowerRes-Hg_gene_id
Genes (42): OLIG2, SIGLEC9, IL18, TRAF3IP2, MARVELD1, IGSF3, LHFPL2, REC8, MAP4K4, PTGER2, PLPP3, SLC11A1, PPP1R35, PTK2B, EBI3, SUCNR1, TP53I3, NT5C2, KIF23, SERPINB8, ARFGAP3, ARRDC4, RALGAPA2, LILRB4, CD44, LIMS1, LMTK1, SEMA7A, ZNF267, NRG1, CLEC2B, C22orf23, FAM167B, LONRF1, PTAR1, TPST1, TP53BP2, ADM, IRS2, ST6GALNAC2, GPR137B, ASAP2

Column: pnas.2015855118.sd09.xlsx-LPS_24_chimp_DRSG_lowerRes-Ensemble_gene_id; pnas.2015855118.sd09.xlsx-LPS_24_chimp_DRSG_lowerRes-Hg_gene_id
Genes (61): ZBTB47, IDO2, IL2RA, IFIT2, OSCAR, IFI44L, MERTK, QPCT, ISLR, EIF2AK2, CCDC112, LRRC38, HELZ2, CCRL2, CR1, EGR1, DHX58, COLQ, TNF, OASL, IRF9, TJP1, SLC24A4, EBI3, TRIM25, IFI44, CDC42EP5, TDRD7, TNS3, TREML2, IFIT1, IGSF3, SP100, GASK1B, MX1, NID2, TTC7B, RNGTT, RAB12, MME, OAS2, ST6GALNAC2, TRPM2, PML, NINJ1, IFI6, TNFRSF4, SIGLEC1, CYBRD1, SLFN5, PLD1, ARSB, REC8, NAV3, LIMS1, OLIG1, LSS, KCTD12, AMN1, CACNA2D4, BATF2

Column: pnas.2015855118.sd09.xlsx-GARD_24_chimp_DRSG_lowerRes-Ensemble_gene_id; pnas.2015855118.sd09.xlsx-GARD_24_chimp_DRSG_lowerRes-Hg_gene_id
Genes (11): OASL, EAF2, SCIN, KCNMA1, SPTLC2, ASAP2, SLFN12, TRPM2, ARHGAP6, PFAS, PPA1

Column: pnas.2015855118.sd09.xlsx-LPS_4_baboon_DRSG_higherRes-Ensemble_gene_id
Genes (93): DCN, KCNN4, ECHDC3, FAM89B, ASB13, ZNF337, MAP1A, HIPK2, ZFYVE26, ARRDC2, SIX5, EPB41L4A, SFT2D1, TECR, UBN2, ATXN1L, GRB7, RAVER2, DHCR24, MYL11, THRB, LYST, LTBP1, LPIN2, FURIN, BICRA, ZNF770, WSCD1, ANKRD10, HSBP1L1, CHD7, PKN3, PTPRO, TFPI, IL17C, SIGLEC8, RAB3IP, DEPDC1B, PHIP, PROCA1, GADD45A, HERPUD2, MIB1, ZBED6, UCP3, TEAD2, CRTAM, DCBLD1, GLA, MPC1, KCTD20, ST6GALNAC1, TRAF3, DMAP1, RRP8, HK2, MFAP3L, ZNF300, MAT2A, SLC25A12, MAPK6, EPHA8, TP53INP1, STYX, POU2F1, ZC3HAV1L, WNT11, FBXO42, LTBP3, CD200R1, PGGT1B, ZBTB33, ETHE1, SPSB4, PLCB3, LAMC1, TESK2, GMNN, PIH1D2, ARHGEF26, TEP1, AIRE, SLC36A4, EIF2AK3, MERTK, RRP36, LOXHD1, TNFRSF11A, BICD1, OSMR, ZNF677, MORC3, INSL3

Column: pnas.2015855118.sd09.xlsx-LPS_4_baboon_DRSG_higherRes-Hg_gene_id
Genes (95): DEPDC1B, DMAP1, UCP3, SIX5, ANKRD10, TP53INP1, WNT11, ECHDC3, KCNN4, RRP36, PLCB3, LPIN2, MERTK, MFAP3L, ARRDC2, ASB13, UBN2, RAVER2, PTPRO, ARHGEF26, PKN3, AIRE, MORC3, EPB41L4A, ZC3HAV1L, ZFYVE26, HIPK2, FAM89B, BICD1, KCTD20, ZNF337, GMNN, TESK2, SLC36A4, RAB3IP, ZNF770, DCBLD1, TECR, STYX, SIGLEC8, TRAF3, CD200R1, RRP8, ZNF300, LTBP1, DCN, PGGT1B, TFPI, ATXN1L, ZNF677, HSBP1L1, FBXO42, PIH1D2, SPSB4, LAMC1, MAT2A, MAP1A, CHD7, FURIN, MIB1, GRB7, WSCD1, POU2F1, THRB, LYST, PHIP, CRTAM, ZBTB33, IL17C, MAPK6, BICRA, NOL12, TNFRSF11A, INSL3, MYL11, ST6GALNAC1, DHCR24, HERPUD2, GADD45A, PROCA1, LTBP3, OTUD7B, GLA, LOXHD1, ZBED6, EPHA8, OSMR, SFT2D1, TEAD2, ETHE1, SLC25A12, MPC1, TEP1, EIF2AK3, HK2
